Gene lists read by software from the paper's tables and supplementary files (Rummagene). Names were converted to human gene symbols, whatever the organism studied; row order is not kept.

Genes (12): PPT1, IRF6, TRIM24, PIGN, PIGG, FBP1, SLC24A5, SACM1L, PCM1, TIMM50, DPP3, PTCH2
Column: 41467_2020_18028_MOESM12_ESM.xlsx-not_in_C_neoformans-Unnamed_5
Caption: pathogenic fungi8,25–27,42–65, we found several core fungal pathogenicity-related phosphatases (Fig. 8 and Supplementary Data **9**)  Supplementary Data 9

Paper: PMC7445287
